Paper: PMC4242727
Gene lists read by software from the paper's tables and supplementary files (Rummagene). Names were converted to human gene symbols, whatever the organism studied; row order is not kept.

Column: pone.0113620.s004.docx-0-Symbol
Caption: performed gene expression profiling focusing on 20 genes central to adipocyte function (Table 2, **Table S1**)  Gene-assay ID's. (DOCX)  Click here for additional data file
Genes (20): ADIPOQ, PLIN1, ADRB1, PPARGC1B, ACACB, ADRB2, LEP, PPARGC1A, INSR, ADORA1, PPARG, SLC2A1, CEBPB, MTOR, PNPLA2, ADRA2A, LPL, SLC2A4, CEBPA, FASN
